Paper: PMC9971708
Source: Rummagene, which extracts columns of genes from supplementary tables. Genes are given as human symbols even where the study used another organism, and not in the table's order.

Column: ibj-27-1.nxml--Unnamed_1
Caption: ability of T cells to obtain nutrients might be a challenge for future studies (**Table 1**)  Therapeutic approaches for targeting T cell and tumor metabolismPD-1/PD-L1CTLA-4BCR-ABL kinase/IDOPD-L1PIM kinaseMVKACAT-1IDO1IDOFOXO1Glutamine transporter
Genes (6): CD274, CTLA4, FOXO1, IDO1, MVK, SOAT1
